Paper: PMC13557178
Source: Rummagene, which extracts columns of genes from supplementary tables. Genes are given as human symbols even where the study used another organism, and not in the table's order.

Column: v1.xml-Table_1-Gene_Name
Genes (5): ATP1A4 CD28 EED MTUS1 SEMA4C

Column: v1.xml-Table_2-Unnamed_1
Genes (8): FDPS GOLM1 LIMS1 MINPP1 PSMA3 PSMB6 SORD VNN1

Column: v1.xml-Table_2-Unnamed_2
Genes (10): FDPS GOLM1 IAPP LIMS1 MINPP1 PSMA3 PSMB6 SORD THBS1 VNN1

Column: v1.xml-Table_3-Unnamed_1
Genes (6): ALAD AVP CSRP1 DNER HYOU1 PEPD

Column: v1.xml-Table_3-Unnamed_2
Genes (10): ADH1A ALAD C1QB COL6A2 CSRP1 DNER EIF4A1 HYOU1 PEPD SPTB
